Paper: PMC12503292
Source: Rummagene, which extracts columns of genes from supplementary tables. Genes are given as human symbols even where the study used another organism, and not in the table's order.

Column: pgen.1011581.s001.xlsx-S1_Table-Nearest_Gene
Genes (16): ABCA4, CALD1, DPY19L4, ESRP1, HSD11B1, IRF6, NTN1, PAX7, RBFOX1, SERTAD4, SHTN1, SYT14, TANC2, THADA, TRAF3IP3, UTP25

Column: pgen.1011581.s002.xlsx-S2_Table-Gene_Name
Genes (412): AAMP, ABCD2, ABHD12, ACD, ACKR4, ACTMAP, ADAM20, ADCY1, ADGRE2, ADGRG3, ADGRL2, ADIPOR2, AFF1, AGPAT4, AGRN, AJM1, ALG12, ALK, ANKRD35, ANKRD45, ANXA4, APOBEC2, ARHGEF5, ARL17A, ARL2, ASH1L, ATAD2B, ATF7IP, ATP10D, ATP11B, ATP1A1, ATP4A, AVPI1, B3GNT7, BAG6, BBOX1, BCAP29, BCO2, BFAR, BMPR1B, BOC, BTBD7, C10orf71, C11orf96, C17orf58, C1RL, C1orf74, C2CD4A, C5AR2, CA1, CA12, CAAP1, CACHD1, CACNA1A, CALB2, CALD1, CALHM2, CALML5, CAMK2N2, CARD9, CCDC28A, CCDC38, CCDC81, CCER2, CCL27, CCL5, CCNB1IP1, CCND2, CCR9, CD300E, CDC42SE2, CDH5, CDK15, CEACAM21, CFAP263, CFAP58, CFLAR, CHCHD10, CHMP1A, CIMIP2B, CLDN23, CLIC1, CLNK, CMTM4, CMTM5, COG5, COL11A1, COL9A1, COQ8B, CORO6, CPN1, CRIM1, CRYBB1, CSDE1, CUL5, CYB561, CYP26A1, CYP26C1, CYP3A7, DAP3, DDX19A, DEFB124, DEFB134, DHH, DHPS, DHRS11, DLGAP2, DMKN, DOCK4, DPCD, DPT, DPY19L4, DPYSL5, DTX4, DUOX2, DUOXA2, ECSIT, EDN1, EGLN1, EHMT2, EID3, EIF2AK3, ELF3, EMC10, ENO1, ENPP1, EPB41L3, EPRS1, ERO1A, ESR2, ESRP1, ETV2, ETV6, EXPH5, EYA2, F11, FAM131C, FAM20C, FAM78A, FAM86B2, FANCE, FBXO25, FBXW2, FMN2, FSBP, FSTL5, FXN, GAB1, GADD45G, GANC, GCSAM, GFPT2, GLB1L2, GLT8D2, GMEB1, GNG7, GPR52, GRM8, GRPEL1, GTF3C5, GULP1, HAS2, HRH3, HRNR, HS2ST1, HTR3B, HYAL1, HYCC2, ID4, IER3IP1, IFIT1B, IGF2, IGFBP4, IGFBPL1, IGLON5, INHBA, INO80E, IQUB, ITGB5, ITK, JMJD4, JPT1, KCTD1, KDM4A, KIR3DL1, KITLG, KLHL28, KLK3, KLRC2, KRT12, KRT17, KRT18, KRT34, KRT8, LAG3, LCN1, LINGO2, LMNB2, LMTK3, LNPK, LRMDA, LRP12, LRRC56, LSMEM1, LUC7L2, MARF1, MBOAT7, MDGA2, ME1, MEIOC, METTL26, MFSD6L, MIX23, MLH3, MLPH, MMP16, MPZL2, MROH1, MRPL38, MRTFB, MTAP, MUC3A, MYLK3, MYO9B, MYRIP, NADK2, NANOGP8, NBPF1, NCBP1, NDUFB3, NDUFC1, NECTIN1, NPBWR1, NTN1, ODF1, OLFM2, OLIG1, OR2AT4, ORAI3, ORC1, ORC4, OTUD1, PALM2AKAP2, PAM16, PANK4, PARD6B, PARN, PBXIP1, PCDHAC2, PCDHB5, PCDHGA8, PFN2, PHF20, PIGC, PIK3CG, PIK3R5, PIM1, PIP5K1A, PITHD1, PKD2, PLA2G2F, PLA2G4F, PLAC8L1, PLD3, PLEKHG4B, PLPPR1, POC1A, POP4, POU4F3, PPFIBP2, PRCD, PRDM2, PROCR, PROX1, PRPF8, PRSS16, PTMS, PTPRS, R3HDM2, RAB4A, RAB5B, RABGAP1, RAD54L, RALA, RAP1GAP2, RASGRF1, RBM12, RDM1, RELA, RET, RFESD, RFXAP, RGS12, RHOG, RIMS1, RIPPLY3, ROCK2, ROGDI, RPE65, RPL26L1, RPRD1A, RPS5, RPS6KA5, SAMD4B, SAMD9L, SAMHD1, SEC24D, SELENOI, SERTAD4, SETD7, SETX, SGMS2, SHFL, SHROOM3, SIGLEC11, SKP2, SLAMF6, SLC1A2, SLC26A5, SLC38A11, SLC6A11, SLC8A1, SLCO1C1, SLIT3, SMCR8, SMIM15, SNX22, SOCS2, SPACA6, SPAG4, SPDL1, SPPL2C, SRGAP2, SSTR5, STAT5A, STRA6, STRIP1, STX6, SYNE3, SYT14, SYTL2, TANC2, TASP1, TBX5, TCL1A, TEX101, TFRC, TG, THAP12, TIFAB, TMEM132E, TMEM184A, TMEM54, TMIGD3, TMPRSS6, TMX3, TNFRSF11A, TNFRSF25, TNFRSF9, TNNT1, TP53, TRABD, TRAF2, TRAF6, TRAK2, TRAPPC2B, TREML2, TRIM65, TRIM71, TRMT2A, TSC22D1, TSHB, TSKS, TSPAN8, TTC13, TUBG1, TWIST2, TXNDC16, TXNDC2, TXNRD1, UBE2D4, UCK1, UFL1, UGT2B17, URGCP, USP28, USP3, VPS9D1, WASF1, WDR33, WIPI1, WLS, WNT9B, WSB2, XYLT1, YBX2, ZBTB20, ZBTB43, ZBTB6, ZMAT4, ZNF112, ZNF333, ZNF362, ZNF467, ZNF549, ZNF576, ZNF66, ZNF790, ZNF91, ZNF92, ZNRD2, ZSCAN20

Column: pgen.1011581.s004.xlsx-S4_Table-Nearest_Gene
Genes (5): CNBD1, DCAF4L2, MMP16, PAX7, TANC2

Column: pgen.1011581.s005.xlsx-S5_Table-Gene_Name
Genes (13): CCDC85C, CD300E, CD70, CDC34, DCK, DSCAM, FNDC3B, FZD10, LRCH3, OBP2A, TGM3, TMEM242, UBE2D4

Column: pgen.1011581.s008.xlsx-S8_Table-Gene_Name
Genes (29): AIFM3, CARD11, CIITA, CWC15, DPYS, EPB41L1, ETFB, GPRC5D, KRTDAP, MAFF, NT5C1A, OTULIN, PAK1, PAPOLA, PIGT, PITPNM1, POPDC1, RAD51D, RBM17, RIPOR3, RNF144A, RNF152, RNF208, RYR2, SIGLEC5, SLC34A3, SMAGP, SPNS2, TRAF6

Column: pgen.1011581.s009.xlsx-S9_Table-Gene_Name
Genes (262): A4GALT, AAMP, ABHD16A, ABRA, ADNP, AFF1, AKAP6, ALG1, ALKBH3, ALPK2, ANAPC2, ANG, ANKAR, ANKRD46, ARHGAP30, ARPC3, ASB15, ATAD2, ATF2, ATF7IP, ATOH7, ATPSCKMT, ATXN7L3B, BAZ2B, BCAR3, BGLAP, BRI3BP, C10orf105, C17orf100, CA1, CA13, CALML5, CAMK2D, CCDC18, CCNB1IP1, CCNI, CD40, CDC42EP4, CDKN1B, CEP78, CFAP58, CHST1, CIAO2A, CIMIP2B, CLEC19A, CMTM4, CNOT10, COL11A1, COPS7A, CPA5, CREB3, CTDP1, CTNNBL1, CUL5, CX3CR1, CYTH4, DCK, DDAH1, DHH, DNTTIP1, DPP10, DPYS, DSTN, DUSP26, ECHDC1, EFCAB6, EFNA1, EGFR, EPHA7, ERAL1, ERI1, ESRP1, ETFDH, ETV1, ETV6, F13A1, FAM110A, FAM181B, FAM222B, FAM43A, FAM76B, FHL2, FIBCD1, FKBP7, FMNL2, FREM3, FSTL3, FXYD1, FXYD3, G0S2, GEMIN5, GLS, GNAI2, GOLGA6B, GOLGA6L10, GOLGA6L9, GSPT1, GTPBP10, HEPHL1, HES4, HES7, HLX, HMGCS1, HMOX2, ID4, IFNAR2, IGF2, IL32, INPP1, IPO5, IRF6, ISG20, ITGAL, IWS1, IYD, KCNA5, KCNH1, KCNK5, KCNQ4, KIR3DL1, KIR3DL2, KLK5, KLK6, LAG3, LAMB1, LARP4, LHX4, LSM7, LUC7L, LUZP1, LY6G6F, MAP2, MED8, METTL26, MIB1, MKLN1, MLF2, MMP8, MPPED1, MR1, MRS2, MSRB1, MTAP, MUCL3, NAPEPLD, NBL1, NCAPD2, NCBP1, NCR1, NFYA, NLRP6, NMNAT3, NQO1, NSA2, NTN1, NTRK2, NTSR1, NUTM2B, NXPE4, OBP2A, OBP2B, OBSCN, OLIG1, OSGIN2, OTUD1, PCSK4, PDCD7, PDE5A, PEX7, PIGW, PITPNB, PITPNM3, PJVK, PKN2, PLCE1, PLPP4, PLPPR3, PNKD, POP4, PPIC, PPM1J, PPP1R17, PPP3R1, PRKRA, PROX1, PRPF18, PRSS33, PTHLH, PTRH1, QKI, RAB15, REEP6, RILPL1, RNF225, RNF6, RRBP1, SARS2, SEC14L4, SEH1L, SEPTIN7, SERP2, SERPINE1, SGCD, SH3BP2, SH3BP4, SHROOM3, SLC1A2, SLC25A4, SLC35A5, SLC37A2, SLC38A1, SLC38A8, SLC39A3, SMIM22, SOSTDC1, SPMIP6, SPON1, SPRED3, SPRY4, SSNA1, STEAP1B, STPG4, STX8, TAC1, TCAF1, THNSL1, THOC1, TLR4, TMIGD3, TNFAIP8, TRIM11, TRIM68, TSHB, TSPO, TST, TTLL12, TUBA4A, UCK1, UCK2, UGGT2, UNC79, UTP11, VNN2, VPS33A, VPS35L, VPS8, WDFY2, WDR62, WSB1, XPO7, YLPM1, YWHAG, ZBED5, ZBED6, ZBTB24, ZBTB42, ZC3H6, ZNF362, ZNF606, ZNF682, ZNHIT3, ZSCAN9

Column: pgen.1011581.s010.xlsx-S10_Table-Gene_Name
Genes (144): ADGRG3, AFMID, ANKS6, ARHGEF5, ARRB1, ATP1A1, C1QTNF1, CA1, CBARP, CDC34, CDRT4, CFAP221, CHD5, CHRNA4, CHRNA9, CHST1, CIMIP2B, CIMIP6, CLDN19, CPNE8, CRIM1, CRYM, CYP3A7, DAP3, DAPP1, DCLK2, DCUN1D2, DDX50, DENND5B, DNALI1, DST, EGLN1, EIF3E, EPM2A, ERAL1, F2RL2, FAM222B, FCGR3A, FEM1C, FGFR1OP2, FNDC3B, FOXD4, FPR3, FSTL3, FXN, GABRA5, GNAI2, GNL2, GTPBP10, GZF1, HACD2, HIRA, HMSD, HNMT, HSPA6, IL22RA1, IL24, IRF9, IYD, JAKMIP1, KCNN2, KCNQ2, KDM7A, KERA, KIZ, LATS2, LCN10, LHX4, LOXL3, LPIN2, LTB4R2, LUC7L, LY6G6D, MADD, MAP1LC3C, MBTPS1, MFSD1, MPHOSPH9, MR1, MTCL3, MZB1, NAPG, NDUFA12, NHLH1, NID2, NPFFR1, NR2E3, NRBP1, NTM, NTRK2, NUB1, OR3A2, P4HA2, PARP14, PBRM1, PGAM5, PKHD1, PLEKHA6, PLPP4, PNPLA6, PPP1R9B, PROX1, PTDSS2, PTPN4, RFESD, RGS2, RTN4, SCARA3, SCOC, SCRT1, SERPINE1, SLC1A2, SLC35A5, SLC9B2, SLN, SNAP91, SNIP1, SORCS1, SPTSSA, SRSF3, SSR1, STIM1, STMND1, TAC1, TMEM14B, TMIGD3, TPSD1, TRAF6, TRAPPC11, TRIM61, TRMO, UCK1, UNC5B, UNC5C, UTF1, VSIG10, WASHC2C, WNK2, XPOT, YLPM1, ZNF117, ZNF615, ZNF773, ZP2
